Paper: PMC3562205
Source: Rummagene, which extracts columns of genes from supplementary tables. Genes are given as human symbols even where the study used another organism, and not in the table's order.

Column: 2045-3701-2-42.nxml--Cofactor
Caption: complexes to the T3-inducible promoters in the absence or presence of T3, respectively (Figure **1**)  Known histone modification enzymes involved in gene regulation by Xenopus TRHDAC3SUV39H1G9aSRCP300CARM1PRMT1
Genes (5): CARM1, HDAC3, SUV39H1, SRC, PRMT1
